Gene lists read by software from the paper's tables and supplementary files (Rummagene). Names were converted to human gene symbols, whatever the organism studied; row order is not kept.

Genes (20): JUN NFAT5 SMAD4 HOXA9 MYC OVOL2 SIX1 LHX9 EGR1 STAT3 BACH1 E2F1 KLF14 CBX4 KDM6A ATOH8 MZF1 ZEB1 SALL4 IRF7
Column: 41419_2025_Article_7429.nxml-Table_1-Transcription_factor

Paper: PMC11833121
